Paper: PMC4771175 (part 1 of 21)
Source: Rummagene, which extracts columns of genes from supplementary tables. Genes are given as human symbols even where the study used another organism, and not in the table's order.

Column: pcbi.1004765.s015.xlsx-PERA_input-GENE_SYMBOL_S
Caption: The PERA input file (i.e. input.tsv) is provided as **S6 Table**  PERA input file.PERA queries Pathway Commons using the gene symbol, type, and phosphorylation site fields. The antibody name field is a placeholder for labels and does not require standard names. The antibody number field has to be removed when running PERA.(XLSX)  Click here for additional data file
Genes (143): ACACA, ACVRL1, AKT1S1, ANXA1, ANXA7, AR, ARAF, ARID1A, ASNS, ATM, BAD, BAK1, BAP1, BAX, BCL2, BCL2L1, BCL2L11, BECN1, BID, BIRC2, BRAF, BRCA2, CASP7, CAV1, CCNB1, CCND1, CCNE1, CCNE2, CDH1, CDH2, CDH3, CDK1, CDKN1A, CDKN1B, CHEK1, CHEK2, CLDN7, CTNNB1, DIRAS3, DVL3, EEF2, EEF2K, EGFR, EIF4E, EIF4EBP1, ERBB2, ERBB3, ERRFI1, ESR1, ETS1, FASN, FN1, FOXM1, FOXO3, G6PD, GAB2, GAPDH, GATA3, GSK3B, HSPA1A, IGFBP2, INPP4B, IRS1, ITGA2, JUN, KDR, KIT, LCK, MAP2K1, MAPK1, MAPK14, MAPK9, MET, MRE11, MS4A1, MYC, MYH11, MYH9, NDRG1, NF2, NFKB1, NOTCH1, NRAS, NRG1, PARK7, PCNA, PDCD4, PDK1, PEA15, PECAM1, PGR, PIK3CA, PIK3R1, PRDX1, PREX1, PRKAA1, PRKCA, PRKCB, PRKCD, PTEN, PXN, RAB11A, RAB25, RAD50, RAD51, RAF1, RB1, RBM15, RICTOR, RPS6, RPS6KA1, RPS6KB1, RPTOR, SCD, SERPINE1, SHC1, SMAD1, SMAD3, SMAD4, SQSTM1, SRC, SRSF1, STAT3, STAT5A, STK11, STMN1, SYK, TFRC, TGM2, TP53, TP53BP1, TSC1, TSC2, VHL, WWTR1, XBP1, XRCC1, XRCC5, YAP1, YBX1, YWHAB, YWHAE, YWHAZ

Column: pcbi.1004765.s016.xlsx-A_Reactome_gene_lists-AAAS
Caption: data files were downloaded from the Reactome website http://www.reactome.org/pages/download-data/: 1 Reactome Pathways Gene Set (**S7A Table**)  Downloaded Reactome data files.A) 1705 Reactome gene lists before filtering out non-human gene lists. B) Reactome IDs and labels for human gene lists. C) The parent-child information for Reactome IDs of human gene lists. The ID in the left column is one level above, in other words a superset of the ID in the right column.(XLSX)  Click here for additional data file
Genes (649): A1CF, A2M, A4GNT, AAAS, AACS, AADAC, AADAT, AANAT, AARS1, AARS2, AASDHPPT, AATF, ABAT, ABCA1, ABCA10, ABCA3, ABCA4, ABCB1, ABCB10, ABCB11, ABCB7, ABCC1, ABCC5, ABCC8, ABCD1, ABCG2, ABCG5, ABHD10, ABHD12, ABHD14B, ABHD3, ABHD4, ABHD5, ABI1, ABL1, ABLIM1, ABR, ACACA, ACAD10, ACAD8, ACADL, ACADM, ACADS, ACADVL, ACAN, ACAT1, ACD, ACE, ACER1, ACHE, ACIN1, ACKR1, ACKR2, ACKR3, ACO2, ACOT8, ACP5, ACR, ACSBG1, ACSM1, ACSM2A, ACSS1, ACTA2, ACTB, ACTL6A, ACTN1, ACTN2, ACTR1A, ACVR1B, ACVR2A, ACY1, ADA, ADAM10, ADAM11, ADAM17, ADAM2, ADAMTS1, ADAMTS14, ADAR, ADAT1, ADCY1, ADCY5, ADCYAP1, ADD1, ADH1A, ADHFE1, ADI1, ADIPOQ, ADM, ADORA1, ADPGK, ADPRM, ADRA1A, ADRA2A, ADSL, AEBP2, AGER, AGL, AGMAT, AGO1, AGPAT1, AGPS, AGRN, AGXT, AGXT2, AHCTF1, AHCY, AHCYL1, AIM2, AK1, AKAP5, AKR1A1, AKR1B1, AKR1B15, AKR1C1, AKR1C3, AKT1, AKT1S1, AKT2, ALAD, ALAS1, ALB, ALCAM, ALDH18A1, ALDH2, ALDH4A1, ALDH9A1, ALDOA, ALDOB, ALG1, ALG5, ALKBH2, ALKBH3, ALOX12, ALOX15, ALOX5, ALYREF, AMBRA1, AMDHD1, AMER1, AMN, AMOT, AMT, AMY1A, ANAPC1, ANG, ANGPT1, ANK1, ANKLE2, ANKRD28, ANO1, ANP32A, ANTXR1, ANXA1, ANXA2, AOX1, AP1B1, AP2A1, AP2M1, AP3M1, APAF1, APBA1, APBB1IP, APC, APCS, APEH, APEX1, APH1A, APOA1, APOB, APOBEC3G, APOD, APP, APPL1, AQP1, AQP7, AQP8, AQR, AR, ARAF, ARCN1, AREG, ARF1, ARF4, ARG1, ARHGAP10, ARHGAP35, ARHGAP39, ARHGDIA, ARHGEF11, ARHGEF18, ARHGEF7, ARHGEF9, ARID4A, ARID5B, ARL13B, ARL2, ARL3, ARL6, ARL6IP5, ARNT, ARPP19, ARRB1, ARSA, ARSB, ART1, ARV1, ASF1A, ASH2L, ASNS, ASRGL1, ASZ1, ATF1, ATF2, ATF4, ATG12, ATM, ATP10A, ATP1B1, ATP1B4, ATP2A1, ATP5F1A, ATP6AP1, ATP6V0A1, ATR, AURKAIP1, AVP, AWAT1, AXIN1, AXIN2, AZIN1, B2M, B4GALT1, BAD, BAK1, BAMBI, BANF1, BAX, BBC3, BCAN, BCL10, BCL2, BCL2L11, BCR, BDP1, BID, BIRC2, BLNK, BLVRA, BLZF1, BMAL1, BMF, BMP1, BMP10, BOC, BRAF, BSG, BTC, BTK, BTRC, C1QA, C2, C3, C5, CA1, CAB39, CACFD1, CAD, CADM1, CALM1, CALR, CARM1, CASC3, CASP1, CASP10, CASP2, CASP3, CASP6, CASP8, CASR, CAT, CATSPER1, CAV1, CBL, CBS, CBX3, CCDC59, CCDC88C, CCNA1, CCNB1, CCNB2, CCNC, CCND1, CCNE1, CCNH, CCNT1, CCR2, CCR5, CCT2, CD14, CD151, CD177, CD207, CD209, CD247, CD27, CD28, CD320, CD36, CD44, CD47, CD72, CD9, CDA, CDC42, CDC45, CDC6, CDCA5, CDIPT, CDK1, CDK5, CDKN1A, CDKN1B, CDO1, CDS2, CDX2, CEACAM1, CEL, CENPE, CEPT1, CFL1, CFTR, CGA, CHD1L, CHMP2A, CHRM1, CHRM3, CHRNA1, CHRNA3, CHUK, CKB, CLDN1, CLEC1B, CLEC4A, CLP1, CLTA, CMA1, CMAS, CNDP2, CNGA1, CNOT1, CNPY3, COASY, COL18A1, COL4A6, COMT, COQ2, COX11, CP, CPE, CPSF4, CRCP, CREB1, CREBBP, CRLS1, CSF2RA, CSNK1E, CSNK2A1, CTBP1, CTDP1, CTNS, CTSG, CUBN, CUL1, CUL2, CUL3, CUL4A, CYB5A, CYBA, CYCS, CYP11A1, CYP11B1, CYP1A1, CYP1A2, CYP24A1, CYP2A13, CYP2D6, CYP4A11, CYP8B1, CYSLTR1, DBH, DCC, DCP1A, DCPS, DCT, DDX23, DDX41, DERL2, DHDDS, DHFR, DHPS, DHRS3, DHX36, DIO1, DKC1, DKK1, DLAT, DNA2, DNAJC24, DNAJC3, DNMT1, DPM1, DPM2, DPP4, DRD1, DTX4, DUSP3, DVL2, E2F1, EEF1A1, EFNA1, EGF, EGFR, EIF1AX, EIF2AK2, EIF2B1, EIF4G1, EPAS1, EPHA1, EPM2A, ERBB2, ERBB4, ETHE1, EXO1, F10, FARP2, FBXO5, FCER1G, FCN1, FDX1, FEN1, FFAR1, FGF1, FGF10, FGF19, FGF21, FGF23, FGFR1, FGFR2, FGFR3, FGFR4, FIG4, FKBP1A, FLNA, FLT1, FMO1, FST, FUCA1, FURIN, FYN, FZD4, G6PD, GAA, GABBR1, GABRR1, GAD1, GALE, GCK, GFPT1, GJA1, GJA10, GLUL, GMPPA, GNA11, GNAI1, GNAL, GNAS, GNB1, GPAA1, GPC1, GPCPD1, GPHN, GPR17, GRB10, GRB2, GRIA1, GRIK1, GRK2, GUCY1A2, GYG1, GYG2, H2AB1, HACL1, HADHA, HCAR1, HCN1, HCRT, HDAC1, HES1, HGF, HRAS, HRH1, HSP90AA1, HSPA1A, HTR1A, IDH1, IFNA1, IFNG, IFT38, IKBKB, IKBKG, IL6, ILK, IMPA1, INPP4A, INSL3, INSM1, IP6K1, IRAK2, IRAK4, ISG15, ITPR1, JAML, KCNA1, KCNJ1, KCNJ12, KCNK1, KCNK10, KCNK13, KCNK16, KCNK18, KCNK3, KCNMA1, KIF20A, LCMT2, LIG1, LIG3, LIMK1, LIN7B, LPAR1, LPCAT1, LPCAT3, LSM10, LTF, MAD1L1, MAD2L2, MAN1A1, MAOA, MAP2K5, MAPDA, MAPK1, MAPK11, MAU2, MBD4, MBOAT7, MC2R, MCEE, MCOLN1, MGAT3, MGMT, MINPP1, MLXIPL, MMAA, MMACHC, MPG, MTERF1, MTR, MUC1, NAPEPLD, NAT1, NGF, NMT2, NOS3, NOTCH1, NPLOC4, OPN1LW, ORC1, PAK2, PAOX, PAPSS1, PCNA, PHGDH, PI4K2B, PITPNB, POLA1, POLRMT, PORCN, PPA1, PPIA, PRKACA, PRKCA, PRPS1, PTDSS1, PTGDR, PTGS1, RACK1, RHAG, ROBO1, RUNX1, SAE1, SENP1, SFTPA2, SFTPB, SLC10A6, SLC12A1, SLC13A1, SLC15A1, SLC16A1, SLC16A10, SLC17A1, SLC18A1, SLC19A2, SLC20A1, SLC22A11, SLC24A1, SLC25A14, SLC25A4, SLC26A1, SLC28A1, SLC2A11, SLC2A13, SLC30A1, SLC34A1, SLC35A1, SLC35D1, SLC36A1, SLC39A1, SLC4A1, SLC6A1, SLC9A1, SMAD2, SNAP25, SPAM1, STAT6, SV2A, SYT1, TAC1, TALDO1, TCN2, TDG, TGFB1, TICAM1, TLE5, TLR3, TNKS, TREX1, TSPOAP1, VAMP2, VEGFD

Column: pcbi.1004765.s016.xlsx-A_Reactome_gene_lists-CPSF4
Genes (816): AAAS, AACS, AANAT, AARS2, AASS, AATF, ABCA1, ABCA10, ABCA2, ABCB4, ABCB6, ABCC1, ABCC3, ABCC4, ABCC5, ABCC8, ABCC9, ABCD4, ABCG2, ABCG8, ABHD10, ABHD14B, ABHD4, ABHD6, ABI1, ABI2, ABL2, ABLIM2, ABR, ACAA1, ACACA, ACACB, ACAD11, ACADM, ACADSB, ACAN, ACAT1, ACD, ACE2, ACER2, ACHE, ACKR2, ACKR3, ACLY, ACMSD, ACOT8, ACOX2, ACSBG2, ACSL1, ACSM2A, ACSM2B, ACSS1, ACSS2, ACTB, ACTG1, ACTG2, ACTL6A, ACTL6B, ACTN2, ACTN3, ACTR1A, ACTR1B, ACVR1C, ACVR2B, ACY3, ADAM10, ADAM17, ADAM2, ADAM20, ADAM22, ADAMTS1, ADAMTS10, ADAMTS2, ADAR, ADARB1, ADAT1, ADAT2, ADCY1, ADCY10, ADCY2, ADCY3, ADCY5, ADCY6, ADCYAP1R1, ADD1, ADD2, ADGRF5, ADH1A, ADH1C, ADHFE1, ADM2, ADORA2A, ADRA1A, ADRA1B, ADRA2B, ADSS2, AGL, AGMAT, AGO1, AGO2, AGO3, AGPAT2, AGRN, AGXT2, AHCTF1, AHCY, AHCYL1, AIMP1, AJUBA, AK2, AK3, AKAP9, AKR1B10, AKR1B15, AKR1C2, AKR1C3, AKT1S1, AKT2, ALAS1, ALB, ALDH2, ALDH5A1, ALDOB, ALG10, ALKBH3, ALOX12B, ALOX15, ALOX15B, ALOX5, ALOX5AP, ALYREF, AMBP, AMER1, AMOTL1, AMY1B, ANAPC1, ANAPC10, ANG, ANGPT1, ANGPT2, ANGPTL4, ANK1, ANK2, ANO10, ANP32A, ANTXR1, ANTXR2, AP1B1, AP1G1, AP2A1, AP2A2, AP3M1, APBB1, APBB1IP, APC, APEX1, APH1A, APH1B, APIP, APOA1, APOA2, APOB, APOBEC1, APOD, APOF, APP, AQP10, AQP9, ARAF, AREG, ARF1, ARF3, ARFGEF2, ARG2, ARHGEF1, ARHGEF11, ARHGEF12, ARHGEF6, ARID4B, ARIH1, ARL13B, ARPP19, ARRB1, ARRB2, ARSB, ARTN, AS3MT, ASAP1, ASCC1, ASF1A, ASH2L, ASMT, ASNS, ATF2, ATF3, ATF6, ATG10, ATG5, ATM, ATOX1, ATP10B, ATP1B2, ATP1B4, ATP2A1, ATP2A2, ATP5F1A, ATP5F1B, ATP6AP1, ATP6V0A1, ATP6V0A2, ATR, ATRIP, AVP, AVPR1A, AXIN2, AZIN2, B2M, B3GALT6, B3GNT2, B4GALT2, BABAM1, BAG4, BANF1, BARD1, BBC3, BBIP1, BBOX1, BCAN, BCAR1, BCAS2, BCHE, BCL10, BCL2L1, BDH1, BDP1, BGN, BID, BIRC3, BLK, BLM, BLVRB, BMAL2, BMP2, BNIP2, BPNT1, BRAF, BRF1, BRF2, BRIP1, BSG, BST2, BTK, BTRC, C1QB, C1QBP, C3, C6, CA1, CA12, CA9, CAB39L, CABIN1, CACNA1A, CAD, CADM1, CADM3, CALM1, CALR, CAMK2A, CAMK4, CANX, CARM1, CARS2, CASK, CASP1, CASP3, CASP7, CASP8, CASP9, CATSPER2, CAV1, CBL, CBR1, CBX3, CCL17, CCNA1, CCNA2, CCNB1, CCNB2, CCNC, CCND2, CCNE1, CCNE2, CCNH, CCNT1, CCNT2, CCR2, CCR5, CCR6, CCT2, CCT3, CD14, CD151, CD19, CD247, CD274, CD28, CD320, CD3D, CD3G, CD4, CD44, CD59, CD70, CD80, CDC20, CDC25A, CDC25C, CDC37, CDC40, CDC42, CDC45, CDC6, CDH1, CDK1, CDK2, CDK4, CDK5, CDK5R1, CDK7, CDK8, CDK9, CDON, CDS1, CDT1, CEACAM6, CEMIP, CFB, CFLAR, CGN, CHAT, CHCHD1, CHD9, CHKA, CHL1, CHMP2B, CHP1, CHRM2, CHRNA2, CHRNA4, CHUK, CISH, CIT, CKM, CLDN10, CLEC4C, CLNS1A, CLOCK, CLPS, CLTA, CMAS, CNDP2, CNGA1, CNGB1, CNOT10, CNTN1, CNTN2, CNTRL, COASY, COL17A1, COL18A1, COL7A1, COQ3, COX14, CPLX1, CPN1, CPSF1, CPSF4, CREB1, CREBBP, CRYBA4, CRYL1, CS, CSAD, CSF2RA, CSF2RB, CSH1, CSNK1A1, CSNK2A1, CSNK2A2, CTBP2, CTH, CTNNB1, CTSA, CTSB, CTSL, CUBN, CUL1, CUL4A, CUL4B, CUL5, CXXC4, CYB5R3, CYBA, CYBB, CYLD, CYP11A1, CYP11B1, CYP11B2, CYP17A1, CYP19A1, CYP1A2, CYP24A1, CYP26A1, CYP2A6, CYP2A7, CYP2S1, CYP4A22, CYP51A1, CYS1, CYSLTR2, D2HGDH, DAB2IP, DACT1, DCK, DCP1A, DCP1B, DCP2, DCTD, DDC, DDX4, DERL2, DFFA, DGAT1, DHFR2, DHH, DHRS9, DIABLO, DIO1, DIO2, DIS3, DKC1, DKK1, DKK2, DLAT, DLD, DLG1, DNA2, DNAJC3, DNM2, DNMT1, DNMT3A, DOCK2, DOHH, DOLK, DPH1, DPM2, DPYD, DRD2, DSCAM, DTX4, DUSP1, DUSP4, DYNC2H1, DYNLL1, DYNLL2, E2F1, ECHS1, EDEM1, EEF2, EEF2K, EFNA2, EFNB1, EFTUD2, EGFR, EGLN1, EIF2B1, EIF2B2, EIF2S1, EIF3A, EIF4A3, ELAVL1, EMD, ENPP1, EP300, ERBB3, ERLEC1, ESCO1, ESR1, ETF1, EXT1, F10, F2, F3, FAR1, FAU, FBXW7, FCGR1A, FCN2, FDX1, FDX2, FEN1, FES, FFAR1, FFAR2, FGA, FGF10, FGF16, FGF17, FGF2, FGF21, FGFR1, FGFR4, FGR, FLT1, FMO2, FMOD, FOS, FRS2, FSHB, FSTL3, FTCD, FUT3, FYB1, FYN, FZD1, FZD5, GABBR1, GABBR2, GABRA1, GABRR2, GAD2, GALK1, GBE1, GCK, GCKR, GCLC, GDA, GFPT2, GINS1, GJA10, GJB1, GJB2, GJC1, GLB1, GLI1, GMPPB, GNA11, GNA13, GNA14, GNAI2, GNB1, GNB2, GOPC, GP1BA, GPC1, GPCPD1, GRB2, GRIA2, GRIK2, GTF2F1, GUCY1A1, GYG1, GYG2, GYS1, GYS2, H2AB1, H2AX, H3C1, HADHA, HADHB, HCAR2, HCN2, HCRTR1, HDAC2, HEPH, HIF1A, HMGA1, HNF1B, HNRNPD, HRAS, HRG, HRH2, HSPA1A, HSPG2, HTR1B, IFNA10, IFNGR1, IKBKB, IKBKE, IKBKG, IL18, IL1B, IL2RG, IL6, IL6R, IMPA1, IMPA2, INPP4A, INPP4B, INPP5B, INPP5D, INPP5E, INS, INSL5, IP6K2, IP6K3, IPO5, IRAK1, IRF3, ITCH, ITGA1, ITGB1, ITPR2, IZUMO1, KAT2A, KAT5, KCNA10, KCNJ10, KCNJ14, KCNK10, KCNK17, KCNK2, KCNK6, KCNK9, KCNMA1, KCNMB1, KDR, KIF11, KIF23, KIF5A, KNL1, KPNA1, KPNB1, KRAS, KYAT1, LALBA, LBP, LCN1, LIG1, LIG3, LIMK2, LMNA, LOX, LPAR2, LPAR4, LPCAT1, LPCAT2, LPCAT4, LSM11, LY96, MAD2L1, MAN1A2, MAOA, MAOB, MAP2K1, MAP3K7, MAPDA, MAPK12, MAPK7, MBD4, MCOLN2, MDM2, MET, MMAA, MMADHC, MMUT, MOCOS, MPG, MTM1, MTMR4, MTRR, MUC12, MUTYH, MYD88, NADK, NAMPT, NAT2, NCK1, NCOR1, NEIL1, NEUROD1, NFIA, NGF, NGFR, NHP2, NIPBL, NLRC4, NMT2, NOSIP, NOTCH2, NQO1, NSMAF, NTN1, NTRK1, NUDT1, NUP107, OPN1LW, OPN1MW, ORC2, PAK2, PANK1, PAPSS2, PBRM1, PCLAF, PCNA, PDE1A, PDE3B, PDPK1, PDPN, PDXK, PFKFB1, PGAP1, PGD, PGS1, PHYH, PI4KA, PIGA, PLA2G10, PLA2G4A, PLK1, PMAIP1, POLA1, POLA2, POLB, POLR1C, POLR1G, POLRMT, POMC, PPA2, PRKAA2, PRKACB, PRKCB, PRODH, PRPS1L1, PSAT1, PSMA1, PTDSS2, PTGDR2, PTGIS, RHBG, RHOA, RIGI, ROBO2, RPS27A, RTRAF, SAT1, SENP1, SENP2, SFTPB, SFTPC, SFTPD, SLC12A1, SLC12A2, SLC13A1, SLC13A2, SLC15A2, SLC16A3, SLC17A5, SLC18A2, SLC19A3, SLC1A2, SLC1A4, SLC20A2, SLC22A1, SLC22A12, SLC24A2, SLC25A10, SLC25A27, SLC25A5, SLC26A2, SLC28A2, SLC2A1, SLC2A5, SLC30A2, SLC34A2, SLC35A2, SLC35D1, SLC36A2, SLC39A10, SLC4A10, SLC5A1, SLC6A11, SLC9A2, SMAD2, SMAD3, SMOX, SNAP25, SNX3, SORD, SPARC, SRC, STX1A, SUMO1, SV2A, SV2B, SYT1, TAC3, TBCA, TBK1, TCN2, TET1, TFAM, TGFB1, TGFBR2, TKFC, TKT, TLR3, TNKS2, TP53, TSC1, TSPOAP1, TYR, TYW2, UGDH, VAMP1

Column: pcbi.1004765.s016.xlsx-A_Reactome_gene_lists-EIF2AK2
Genes (851): A4GNT, AACS, AASS, ABCA1, ABCA2, ABCA3, ABCA4, ABCB4, ABCB7, ABCC9, ABCD4, ABCG1, ABHD12, ABHD14B, ABI2, ABL1, ABLIM1, ABLIM3, ABR, ACACB, ACADL, ACADM, ACADS, ACAN, ACAT1, ACER3, ACHE, ACKR3, ACKR4, ACLY, ACMSD, ACOT1, ACOT8, ACOX2, ACOX3, ACSF3, ACSM1, ACSM2B, ACSM4, ACSS2, ACTL6A, ACTL6B, ACTN1, ACTN2, ACTN3, ACTR1A, ACTR2, ACTR5, ACVR2A, ADAM10, ADAM12, ADAM17, ADAM20, ADAM21, ADAM23, ADAM9, ADAMTS1, ADAMTS10, ADAMTS12, ADAMTS3, ADARB1, ADAT2, ADAT3, ADCY10, ADCY2, ADCY3, ADCY6, ADCY8, ADD3, ADGRE1, ADH1A, ADH4, ADK, ADORA2A, ADORA2B, ADRA1A, ADRA1B, ADRA1D, ADRA2A, ADRA2C, ADSS1, AEBP2, AFMID, AGO1, AGO2, AGO3, AGO4, AGPAT3, AGRN, AGT, AHCTF1, AIMP1, AIMP2, AK5, AKAP1, AKAP13, AKAP9, AKR1B10, AKR1C1, AKR1C3, AKR7A2, AKT1, AKT2, AKT3, ALAS1, ALAS2, ALB, ALDH7A1, ALDOA, ALDOC, ALG10B, ALMS1, ALOX12, ALOX15, ALOX5, ALOX5AP, AMD1, AMER1, AMN, AMOTL2, AMT, AMY2A, ANAPC1, ANAPC10, ANAPC11, ANGPT1, ANGPT2, ANGPT4, ANK2, ANK3, ANKRD28, ANO2, ANTXR2, AP1B1, AP1G1, AP1G2, AP1M1, AP2A2, AP2B1, APBA1, APC, APEH, APH1A, APH1B, APIP, APOA1, APOA4, APOD, APOE, AQP11, ARFGAP1, ARFGEF2, ARHGAP39, ARHGEF12, ARHGEF6, ARID1A, ARID4B, ARIH1, ARL3, ARRB1, ARRB2, ARSD, ASCC1, ASCC2, ASL, ASPA, ASPN, ASPSCR1, ATF1, ATF2, ATF4, ATF7IP, ATG101, ATG12, ATM, ATP10D, ATP1B3, ATP2A2, ATP2A3, ATP5F1A, ATP5F1B, ATP5F1C, ATP6V0A1, ATP6V0A2, ATP6V0A4, ATP7A, ATR, ATRIP, AURKB, AVP, AVPR1A, AVPR1B, AXIN1, B3GALT6, B3GAT1, B3GNT3, B4GALT1, B4GALT3, BAMBI, BANF1, BARD1, BBS1, BCAN, BCAR1, BCAS2, BCHE, BCL2, BCL9, BDH1, BDP1, BET1, BGN, BIRC2, BLM, BLNK, BMI1, BMP2, BMP4, BOC, BRAF, BRAP, BRCA1, BRF1, BRF2, BRMS1, BSG, BTD, BTRC, C1QC, C3, C4A, C7, CA13, CA2, CACNA1B, CACNA1C, CADM2, CALCA, CALD1, CALM1, CALR, CAMK2A, CAMK2B, CAMKK1, CANX, CAP1, CAPZA1, CARD11, CARD9, CARM1, CASK, CASP6, CASP7, CASP8, CASP9, CATSPER3, CAV1, CCAR1, CCL22, CCL23, CCNA2, CCNB1, CCNB2, CCND3, CCNE1, CCNE2, CCNH, CCNT1, CCNT2, CCR6, CCT2, CCT3, CCT4, CD14, CD177, CD207, CD28, CD36, CD3D, CD3E, CD3G, CD4, CD40, CD44, CD86, CDA, CDC25A, CDC25B, CDC40, CDC42, CDC6, CDC7, CDH1, CDK1, CDK2, CDK7, CDK9, CDKN1A, CEACAM8, CEMIP, CENPA, CETN2, CETP, CFD, CFLAR, CGA, CHD9, CHEK1, CHKB, CHMP3, CHPF, CHRM3, CHRNA3, CHRNB2, CHST14, CHUK, CIAO1, CKMT1A, CLDN11, CLEC4D, CLP1, CLTB, CNEP1R1, CNGA2, CNGB1, CNIH1, CNOT11, CNTN6, CNTNAP1, COL10A1, COMT, COQ5, COX16, CPLX1, CPSF1, CPSF2, CPSF6, CPT1A, CRCP, CREB1, CREBBP, CRK, CRMP1, CRYBA4, CSF2RB, CSH1, CSNK2A2, CSNK2B, CSPG4, CTBP1, CTDP1, CTH, CTNNB1, CTRB1, CTSA, CTSK, CTSS, CTTN, CUBN, CUL1, CUL4B, CXCR4, CYBB, CYCS, CYLD, CYP11B2, CYP17A1, CYP1B1, CYP21A2, CYP26B1, CYP27B1, CYP2A13, CYP2A7, CYP2B6, CYP2U1, CYP4B1, CYP8B1, DAGLA, DAP3, DARS2, DCP1A, DCP2, DCXR, DDB1, DDC, DDOST, DDX20, DECR1, DEDD2, DEFA1, DEFB1, DERL2, DES, DFFB, DGAT2, DHCR24, DHFR, DHH, DHODH, DHX36, DIO2, DIO3, DIS3, DISP2, DKC1, DKK4, DLD, DLG1, DLG3, DLG4, DLL1, DNA2, DNMT3A, DNMT3B, DOLPP1, DPH2, DPM3, DPP4, DPYS, DRD3, DSCAML1, DST, DUSP10, DUSP3, DUSP6, DVL1, DYNC2LI1, E2F1, E2F2, EDA, EDEM2, EEF1A2, EFNA3, EFNB2, EGF, EGLN2, EGR1, EIF2AK2, EIF2B2, EIF2B3, EIF2S2, EIF3B, EIF4B, EIF4E, EIF4G1, EIF5A, ELMO1, ELOVL1, ELOVL3, EMD, ENOPH1, EOMES, EP300, ERCC2, ERO1A, ESCO2, ESD, ESR2, EXOSC1, EXT2, F10, F11R, F13A1, F2, F7, FABP1, FADD, FAH, FAR2, FASN, FAU, FBLIM1, FCER2, FCGR1A, FCN3, FDX1, FDX2, FDXR, FEN1, FFAR3, FGB, FGF1, FGF16, FGF17, FGF18, FGF2, FIG4, FKBP1A, FKBP6, FLAD1, FLT4, FMO3, FOXD3, FPGS, FSHB, FSHR, FUT8, FYN, FZD2, FZD6, G6PC1, GAA, GAB1, GABBR1, GABBR2, GABRA2, GABRR3, GALT, GATA4, GCG, GCKR, GCLM, GCSH, GINS2, GJA3, GJB2, GJD2, GLB1, GLB1L, GLI1, GLI2, GLYAT, GMNN, GNA14, GNA15, GNAI3, GNAT1, GNB1, GNB2, GNB3, GNGT1, GNPNAT1, GP1BA, GP1BB, GPC1, GPC2, GPR17, GPX1, GRB2, GRB7, GRIA3, GRSF1, GSTO1, GTF2F1, GTF2F2, GUK1, GUSB, GYG1, GYG2, GYS1, GZMB, GZMH, H2AB1, H2AX, H2AZ1, H4C1, HADH, HADHB, HAL, HAS1, HBEGF, HCAR3, HCN3, HCRTR2, HDAC3, HEPH, HIF1AN, HLA-A, HMGA1, HMOX1, HRAS, HRH3, HSD17B1, HSD17B12, HSP90AA1, HSP90AB1, HSPA1A, HTR1D, IFI16, IFNA14, IFNGR2, IGF1, IKBKG, IL1A, IL6R, IL6ST, IL7, IMPA2, INHBA, INPP1, INPP4B, INPP5D, INS, INSR, IPMK, IPPK, IRAK2, IRAK4, IRF3, ITGA1, ITGAV, ITGB1, ITGB3BP, ITPR1, ITPR3, IZUMO2, JUN, KAT2B, KCNA2, KCNJ11, KCNJ16, KCNJ2, KCNK13, KCNK4, KCNK7, KCNMB1, KCNMB2, KERA, KHK, KIF15, KIF5B, KL, KLB, KPNA1, KPNA2, KPNB1, L2HGDH, LAMA3, LAMTOR1, LCLAT1, LCN12, LEF1, LEMD2, LIG1, LIG4, LIMS1, LINGO1, LIPC, LMNB1, LOXL1, LPAR3, LPAR6, LPCAT3, LPCAT4, LRP8, MAD2L2, MALT1, MAN1C1, MAOA, MAP1LC3A, MAP2K2, MAP3K7, MAPDA, MAPK11, MAPK14, MAPK8, MAPKAPK2, MAU2, MBOAT1, MCCC1, MCOLN3, MLH1, MMUT, MOCS1, MPG, MPI, MRE11, MTMR2, MUC13, MUTYH, MYD88, MYH10, NADSYN1, NAPRT, NCBP1, NCF1, NCK2, NCOR2, NCSTN, NEDD1, NEDD4, NEDD4L, NEIL2, NEUROG3, NFIB, NFKB1, NGF, NGFR, NKX6-1, NLRP1, NLRP4, NOS3, NOTCH1, NOTCH3, NPC1L1, NPHP3, NPM1, NRAS, NRP1, NTN1, NUDT15, NUP133, NUP214, OAZ1, OGG1, OPN1MW, OPN1SW, ORC3, OS9, OXCT1, PABPN1, PANK2, PAOX, PAPSS1, PARVA, PBRM1, PCNA, PCSK5, PDE1B, PDE4A, PDE6D, PDHA1, PDS5A, PGLS, PIGB, PIGK, PITPNA, PLA2G12A, PLA2G4B, PLA2G4C, PLAT, PLCG2, PLD1, PLXNB1, PNMT, PNPO, POLA2, POLB, POLE, POLH, POLI, POLK, POLR1D, POLR1G, PPFIA1, PPIA, PPP2CA, PRKAB2, PRKACA, PRKACG, PRKCG, PRPS2, PSIP1, PSMA1, PSMA2, PSPH, PTGER1, PVR, PYCARD, REV1, RHCG, RHOB, RHOQ, RIGI, RLN2, ROBO3, RPS27A, RPS6KA1, RUVBL1, SACM1L, SENP2, SENP5, SHMT1, SLC11A1, SLC12A2, SLC12A3, SLC13A2, SLC13A3, SLC15A3, SLC16A7, SLC17A6, SLC1A3, SLC1A5, SLC22A1, SLC22A11, SLC22A15, SLC22A6, SLC24A3, SLC25A17, SLC25A6, SLC26A1, SLC26A3, SLC28A3, SLC2A1, SLC2A10, SLC2A7, SLC30A3, SLC34A1, SLC34A3, SLC35A3, SLC39A14, SLC4A2, SLC5A11, SLC5A2, SLC6A12, SLC6A3, SLC9A3, SLCO1A2, SMAD3, SMAD4, SMOX, SMPD2, SORCS3, SQOR, STAB1, STAT3, STING1, STX1A, STX1B, SUMO2, SV2A, SV2B, SV2C, SYT2, TACR1, TBCB, TCF7L2, TET2, TFAM, TFB2M, TFDP1, TGFB1, TGFBR1, THEM4, THTPA, TJP1, TK1, TKFC, TLR10, TLR5, TMED5, TRAF3, TRMT5, TSC2, TSG101, TSLIG2, TTF1, UCP1, UGDH, UGP2, VAMP2

Column: pcbi.1004765.s016.xlsx-A_Reactome_gene_lists-ISG15
Genes (876): AAAS, AADAC, ABCA3, ABCA4, ABCA6, ABCB11, ABCB8, ABCG5, ABHD12, ABHD6, ABL1, ABLIM2, ACACA, ACAD8, ACADM, ACADVL, ACAN, ACHE, ACKR1, ACKR3, ACKR4, ACLY, ACOT11, ACOX1, ACOX2, ACSL1, ACSM1, ACSM2A, ACSM4, ACSM5, ACTB, ACTN2, ACTN3, ACTN4, ACTR3, ACTR5, ACTR8, ACVR2B, ADAM10, ADAM15, ADAM17, ADAM21, ADAM30, ADAMTS10, ADAMTS12, ADAMTS13, ADAR, ADAT3, ADCY1, ADCY2, ADCY3, ADCY4, ADCY8, ADGRE2, ADH1A, ADH1B, ADORA2B, ADORA3, ADPGK, ADPRM, ADRA1A, ADRA1B, ADRA1D, ADRA2A, ADRA2C, ADSL, AEBP2, AFMID, AGAP2, AGO2, AGO3, AGO4, AGPAT1, AGPAT4, AGT, AHCTF1, AHCYL1, AIMP2, AJUBA, AK7, AKAP10, AKAP13, AKAP5, AKR1C1, AKR1C3, AKR1C4, AKR7A3, AKT1, AKT1S1, AKT2, AKT3, ALB, ALDH3A2, ALDH6A1, ALDOB, ALG11, ALKBH8, ALMS1, ALOX12B, ALOX5AP, AMACR, AMBP, AMPD1, AMY2B, ANAPC10, ANAPC11, ANAPC13, ANAPC2, ANGPT1, ANGPT4, ANK3, ANKH, ANO3, ANPEP, AP1B1, AP1G1, AP1M1, AP1M2, AP2B1, AP2M1, APAF1, APBB1IP, APC, APH1A, APH1B, APIP, APOA5, APOB, APOBEC1, APOL1, APP, AQP2, AR, ARAP1, ARF4, ARFGAP3, ARHGAP4, ARID1B, ARID4B, ARL2, ARL6, ARL6IP5, ARRB2, ARSB, ARSL, ASCC2, ASCC3, ASH2L, ASS1, ATF2, ATF6, ATG12, ATG5, ATIC, ATP11A, ATP2A3, ATP2B1, ATP5F1B, ATP5F1D, ATP5MC1, ATP6V0A2, ATP6V0A4, ATP6V0B, ATR, ATRIP, ATXN7, AVP, AVPR1B, AVPR2, AXIN1, B2M, B3GAT1, B3GAT2, B3GNT4, B4GALT1, B4GALT2, B4GALT4, B9D1, B9D2, BAAT, BABAM1, BAD, BAG1, BARD1, BAZ2A, BBS10, BCAN, BCAP31, BCL2L1, BCL9L, BDH2, BGN, BHLHE40, BHMT, BIRC3, BLM, BLVRA, BLZF1, BMI1, BMP1, BMP7, BMPR1A, BOC, BRCA1, BRCA2, BRF1, BRF2, BSG, BTC, BTK, BTLA, C1R, C2CD5, C4B, C8A, CA14, CA4, CAB39, CABIN1, CACNA1D, CACNA1E, CACNG2, CADM1, CADM3, CALCB, CALM1, CALR, CAMK2A, CAMK2B, CAMK2D, CAP1, CAP2, CAPZA2, CARM1, CARS1, CASP1, CASP3, CASP7, CASP9, CAT, CATSPER4, CAV1, CBL, CCAR1, CCDC59, CCL11, CCN2, CCNB1, CCNB2, CCNC, CCND1, CCNE1, CCNE2, CCNH, CCNT1, CCNT2, CCP110, CCT2, CCT3, CCT4, CCT5, CD160, CD247, CD27, CD28, CD2BP2, CD320, CD36, CD3E, CD3G, CD4, CD40LG, CD47, CD59, CD72, CD80, CD9, CDC25A, CDC25C, CDC34, CDC42, CDC45, CDK1, CDK2, CDK4, CDK7, CDK9, CENPC, CEPT1, CFLAR, CHD1L, CHD3, CHD9, CHEK1, CHEK2, CHMP4A, CHP1, CHPF2, CHRM4, CHRNA4, CHRNB4, CHUK, CIAPIN1, CKMT2, CLDN12, CLEC4E, CLIP1, CLOCK, CLP1, CLTA, CLTC, CNGA4, CNIH2, CNOT2, CNTN1, COL11A1, COL12A1, COMT, COPS2, COQ6, COX10, COX11, COX18, CPLX1, CPSF1, CPSF2, CPSF3, CPT1B, CRCP, CREB1, CRK, CRKL, CRYM, CS, CSF2, CSNK1A1, CSNK2A1, CSNK2B, CSPG4, CSPG5, CTBP2, CTDNEP1, CTDP1, CTRB2, CTSL, CTSV, CUBN, CUL1, CUL2, CUL4A, CUX1, CXCR4, CYGB, CYLD, CYP17A1, CYP1A2, CYP21A2, CYP26C1, CYP2A6, CYP2B6, CYP2C19, CYP2D6, CYP2R1, CYP2W1, CYP4F11, DAG1, DAGLB, DAO, DAPK1, DBH, DCK, DCLRE1A, DCP2, DCX, DDB1, DDIT3, DDOST, DDX6, DEDD2, DEFA3, DEFB103A, DHCR7, DHDDS, DHX38, DHX9, DIABLO, DIDO1, DIO3, DIS3, DISP2, DLG3, DLG4, DLL1, DLL4, DLST, DMD, DNA2, DNAJB1, DNAJC5, DNMT3B, DNMT3L, DOK2, DOT1L, DPH3, DPYSL2, DRD4, DSG1, DTL, DUSP1, DUSP16, DUSP3, DUSP4, DUSP7, DUT, DVL2, DYNLL1, E2F1, E2F2, E2F3, EARS2, ECI1, EDA2R, EDEM1, EDEM3, EEF1B2, EFNA4, EFNB3, EGFR, EGLN3, EIF2AK2, EIF2B3, EIF2B4, EIF2S3, EIF3C, EIF4E, EIF5A2, ELL, ELOVL2, ENO1, ENSA, EP300, EP400, EPAS1, ERAP1, ERBB2, ERCC2, ERCC3, ERO1B, ESRRA, ETF1, ETHE1, EXOSC1, EXOSC2, F10, F11, F13B, F2R, F9, FABP12, FADD, FAS, FAU, FBXO5, FBXW11, FCGR1A, FCGR2A, FDX2, FDXR, FEN1, FERMT2, FFAR1, FFAR4, FGA, FGF10, FGF16, FGF17, FGF18, FGF2, FGF20, FGF22, FGG, FKBP1A, FLNA, FN1, FNTA, FOXA2, FOXO1, FPR1, FURIN, FXN, FYN, FZD3, FZD8, G6PC2, GABBR2, GABRA3, GADD45GIP1, GAS1, GATA6, GBP2, GCGR, GCH1, GCLC, GEMIN2, GET3, GGCT, GH1, GINS3, GIP, GJA4, GLB1L, GLCE, GLDC, GLI2, GLI3, GLO1, GLS, GLYATL1, GNA15, GNAO1, GNAQ, GNAT3, GNB1, GNB2, GNB3, GNB4, GNE, GNPAT, GNRH1, GOT1, GP1BB, GP5, GPAA1, GPC1, GPC3, GPC5, GPRC6A, GPX1, GPX2, GRAP2, GRB2, GRIA4, GRSF1, GSPT2, GSTO2, GSTZ1, GTF2F2, GTF3A, GTF3C1, GUCY1B1, GYG1, GYG2, GYS1, GYS2, GZMB, GZMM, H1-0, H2AB1, H2AX, H2AZ1, H2BC12L, H3C15, HADHA, HAS2, HCN4, HDAC3, HDC, HENMT1, HEXA, HLA-B, HLCS, HMOX2, HPGD, HRAS, HRH4, HSD17B11, HSD17B3, HSD17B6, HSD3B1, HSP90AA1, HSPA8, HSPH1, HTR1E, IFIH1, IFNA16, IGF1, IGF1R, IGF2, IL1B, IL6ST, IL7R, INHA, INHBB, INPP1, INPP4A, INPP5E, INPP5J, INSR, IPPK, IRAK1, IRAK4, IRF3, IRF7, IRS1, ISG15, ITCH, ITGA2, ITGA6, ITGAV, ITGB3, ITPK1, ITPR2, IZUMO3, JAK1, KBTBD7, KCNA3, KCNJ4, KCNJ8, KCNK16, KCNMB2, KCNMB3, KCNQ2, KDR, KHK, KIF14, KIF18A, KIT, KLC1, KNL1, KPNA1, KREMEN1, KYAT1, LAMB3, LAMTOR2, LCN1, LCN15, LDLR, LEMD2, LEMD3, LIG1, LIG3, LIG4, LMF1, LOXL2, LPAR5, LPCAT4, LPGAT1, LTB4R, LUM, LY96, MAG, MAML1, MAN2A1, MANEA, MAP1LC3B, MAP2K3, MAP2K4, MAPK1, MAPK11, MAPK12, MAPK14, MAPK8, MASP1, MBOAT2, MCCC2, MCM8, MEFV, MGLL, MOCS2, MRC1, MRE11, MSH2, MTHFD1, MTM1, MTMR4, MUC15, MUTYH, MVD, MYC, MYH11, NAMPT, NANOG, NBN, NCBP1, NCBP2, NCF2, NCSTN, NECTIN1, NEDD4L, NEIL1, NEK6, NFIC, NFKB1, NFKBIA, NGF, NGFR, NIPBL, NKX2-2, NLRP4, NMT1, NOSTRIN, NOTCH1, NOTCH4, NPFF, NPLOC4, NR5A2, NRG1, NRP1, NRP2, NT5C, NT5C2, NTHL1, NTRK1, NUDT16, NUMA1, NUP107, NUP153, OAZ2, OGG1, OPN1SW, OPN3, OR10A2, ORAI1, ORC4, OTUD7B, P2RY1, PAK1, PANK1, PANK3, PANX1, PAPSS2, PARG, PARVA, PCCA, PCNA, PCSK6, PDE1C, PDE4B, PDHB, PDS5A, PDS5B, PGM1, PGM3, PHLPP1, PIGC, PIGS, PKMYT1, PLA2G10, PLA2G4A, PLA2G4C, PLAAT3, PLAU, PLCG1, PLD2, PLXNA1, PMEPA1, PMM1, POLA1, POLD1, POLE2, POLR1C, POLR1G, POLR2E, PPARGC1A, PPFIA1, PPFIA2, PPIA, PPP2CA, PPP2CB, PRKACB, PRKAG2, PRKCA, PRKG1, PRXL2B, PSIP1, PSMA1, PSMA2, PSMA3, PTGER2, PTGIS, PTK2, PXN, RAC1, RASGRP1, RB1, RBX1, RCHY1, REV1, REV3L, RFK, RHOA, RHOC, RIGI, RLN3, RP2, RPE, RPL10, RPS27A, RPS6KA1, RPS6KA2, RUVBL2, SAA1, SELENOI, SENP5, SFTPA1, SLC11A2, SLC12A3, SLC12A4, SLC13A3, SLC13A4, SLC14A1, SLC15A4, SLC16A8, SLC17A7, SLC22A12, SLC22A16, SLC22A2, SLC22A7, SLC24A4, SLC26A2, SLC26A4, SLC27A2, SLC29A1, SLC2A11, SLC2A9, SLC30A5, SLC34A2, SLC35B2, SLC36A1, SLC38A1, SLC39A2, SLC4A3, SLC5A2, SLC5A3, SLC6A13, SLC9A4, SLCO1B1, SLIT2, SMAD4, SMOX, SMPD3, SORD, STAB2, STX1B, STX4, SUMO1, SUMO3, SUOX, SV2B, SYK, TAB1, TACR2, TBCC, TBK1, TET3, TFB2M, TGFB1, TGFBR1, TGFBR2, TH, TK2, TLR5, TMLHE, TP53, TPH1, TPK1, TRIB3, TRPA1, TYW1, UBA52, UCP2, UGP2, VAMP1, VAMP2, VPS26A, XRCC1
